Paper: PMC12442605
Source: Rummagene, which extracts columns of genes from supplementary tables. Genes are given as human symbols even where the study used another organism, and not in the table's order.

Column: ADVS-12-e04200-s001.xlsx-Table_S7-Table_S2_The_list_of_immune-related_features_34980132
Genes (35): BTLA CCL5 CD27 CD274 CD276 CD28 CD40 CD47 CD70 CD80 CEACAM1 CTLA4 CXCL10 CXCL9 HAVCR2 ICOS ICOSLG IDO1 IL10 IL1A IL1B IL23A IL6 LAG3 PDCD1 PDCD1LG2 SIRPA TGFB1 TIGIT TNF TNFRSF14 TNFRSF18 TNFRSF4 TNFSF9 VTCN1

Column: ADVS-12-e04200-s005.xlsx-Table_S8-Table_S3_The_list_of_transcription_factors_29425488
Genes (200): ADNP ADNP2 AEBP1 AEBP2 AHCTF1 AHDC1 AHR AHRR AIRE AKAP8 AKAP8L AKNA ALX1 ALX3 ALX4 ANHX ANKZF1 AR ARGFX ARID2 ARID3A ARID3B ARID3C ARID5A ARID5B ARNT ARNT2 ARX ASCL1 ASCL2 ASCL3 ASCL4 ASCL5 ASH1L ATF1 ATF2 ATF3 ATF4 ATF5 ATF6 ATF6B ATF7 ATMIN ATOH1 ATOH7 ATOH8 BACH1 BACH2 BARHL1 BARHL2 BARX1 BARX2 BATF BATF2 BATF3 BAZ2A BAZ2B BBX BCL11A BCL11B BCL6 BCL6B BHLHA15 BHLHA9 BHLHE22 BHLHE23 BHLHE40 BHLHE41 BMAL1 BMAL2 BNC1 BNC2 BORCS8-MEF2B BPTF BRF2 BSX CAMTA1 CAMTA2 CARF CASZ1 CBX2 CC2D1A CCDC169-SOHLH2 CCDC17 CDC5L CDX1 CDX2 CDX4 CEBPA CEBPB CEBPD CEBPE CEBPG CEBPZ CENPA CENPB CENPS CENPT CENPX CGGBP1 CHAMP1 CHCHD3 CIC CLOCK CPEB1 CPXCR1 CREB1 CREB3 CREB3L1 CREB3L2 CREB3L3 CREB3L4 CREB5 CREBL2 CREBZF CREM CRX CSRNP1 CSRNP2 CSRNP3 CTCF CTCFL CUX1 CUX2 CXXC1 CXXC4 CXXC5 DACH1 DACH2 DBP DBX1 DBX2 DDIT3 DEAF1 DLX1 DLX2 DLX3 DLX4 DLX5 DLX6 DMBX1 DMRT1 DMRT2 DMRT3 DMRTA1 DMRTA2 DMRTB1 DMRTC2 DMTF1 DNMT1 DNTTIP1 DOT1L DPF1 DPF3 DPRX DR1 DRAP1 DRGX DUX1 DUX3 DUX4 DUXA DZIP1 E2F1 E2F2 E2F3 E2F4 E2F5 E2F6 E2F7 E2F8 E4F1 EBF1 EBF2 EBF3 EBF4 EEA1 EGR1 EGR2 EGR3 EGR4 EHF ELF1 ELF2 ELF3 ELF4 ELF5 ELK1 ELK3 ELK4 EMX1 EMX2 EN1 EN2 EOMES EPAS1 ERF ERG ESR1 ZFTA

Column: ADVS-12-e04200-s005.xlsx-Table_S8-Unnamed_1
Genes (205): ESR2 ESRRA ESRRB ESRRG ESX1 ETS1 ETS2 ETV1 ETV2 ETV3 ETV3L ETV4 ETV5 ETV6 ETV7 EVX1 EVX2 FAM170A FBXL19 FERD3L FEV FEZF1 FEZF2 FIGLA FIZ1 FLI1 FLYWCH1 FOS FOSB FOSL1 FOSL2 FOXA1 FOXA2 FOXA3 FOXB1 FOXB2 FOXC1 FOXC2 FOXD1 FOXD2 FOXD3 FOXD4 FOXD4L1 FOXD4L3 FOXD4L4 FOXD4L5 FOXD4L6 FOXE1 FOXE3 FOXF1 FOXF2 FOXG1 FOXH1 FOXI1 FOXI2 FOXI3 FOXJ1 FOXJ2 FOXJ3 FOXK1 FOXK2 FOXL1 FOXL2 FOXM1 FOXN1 FOXN2 FOXN3 FOXN4 FOXO1 FOXO3 FOXO4 FOXO6 FOXP1 FOXP2 FOXP3 FOXP4 FOXQ1 FOXR1 FOXR2 FOXS1 GABPA GATA1 GATA2 GATA3 GATA4 GATA5 GATA6 GATAD2A GATAD2B GBX1 GBX2 GCM1 GCM2 GFI1 GFI1B GLI1 GLI2 GLI3 GLI4 GLIS1 GLIS2 GLIS3 GLMP GLYR1 GMEB1 GMEB2 GPBP1 GPBP1L1 GRHL1 GRHL2 GRHL3 GSC GSC2 GSX1 GSX2 GTF2B GTF2I GTF2IRD1 GTF2IRD2 GTF2IRD2B GTF3A GZF1 HAND1 HAND2 HBP1 HDX HELT HES1 HES2 HES3 HES4 HES5 HES6 HES7 HESX1 HEY1 HEY2 HEYL HHEX HIC1 HIC2 HIF1A HIF3A HINFP HIVEP1 HIVEP2 HIVEP3 HLF HLX HMBOX1 HMG20A HMG20B HMGA1 HMGA2 HMGN3 HMX1 HMX2 HMX3 HNF1A HNF1B HNF4A HNF4G HOMEZ HOXA1 HOXA10 HOXA11 HOXA13 HOXA2 HOXA3 HOXA4 HOXA5 HOXA6 HOXA7 HOXA9 HOXB1 HOXB13 HOXB2 HOXB3 HOXB4 HOXB5 HOXB6 HOXB7 HOXB8 HOXB9 HOXC10 HOXC11 HOXC12 HOXC13 HOXC4 HOXC5 HOXC6 HOXC8 HOXC9 HOXD1 HOXD10 HOXD11 HOXD12 HOXD13 HOXD3 HOXD4 HOXD8 HOXD9 HSF1 ZBED11 ZNF875

Column: ADVS-12-e04200-s005.xlsx-Table_S8-Unnamed_2
Genes (204): HSF2 HSF4 HSF5 HSFX1 HSFX2 HSFY1 HSFY2 IKZF1 IKZF2 IKZF3 IKZF4 IKZF5 INSM1 INSM2 IRF1 IRF2 IRF3 IRF4 IRF5 IRF6 IRF7 IRF8 IRF9 IRX1 IRX2 IRX3 IRX4 IRX5 IRX6 ISL1 ISL2 ISX JAZF1 JDP2 JRK JRKL JUN JUNB JUND KAT7 KCMF1 KDM2A KDM2B KDM5B KIN KLF1 KLF10 KLF11 KLF12 KLF13 KLF14 KLF15 KLF16 KLF17 KLF2 KLF3 KLF4 KLF5 KLF6 KLF7 KLF8 KLF9 KMT2A KMT2B L3MBTL1 L3MBTL3 L3MBTL4 LBX1 LBX2 LCOR LCORL LEF1 LEUTX LHX1 LHX2 LHX3 LHX4 LHX5 LHX6 LHX8 LHX9 LIN28A LIN28B LIN54 LMX1A LMX1B LTF LYL1 MAF MAFA MAFB MAFF MAFG MAFK MAX MAZ MBD1 MBD2 MBD3 MBD4 MBD6 MBNL2 MECOM MECP2 MEF2A MEF2B MEF2C MEF2D MEIS1 MEIS2 MEIS3 MEOX1 MEOX2 MESP1 MESP2 MGA MITF MIXL1 MKX MLX MLXIP MLXIPL MNT MNX1 MSANTD1 MSANTD3 MSANTD4 MSC MSGN1 MSX1 MSX2 MTERF1 MTERF2 MTERF3 MTERF4 MTF1 MTF2 MXD1 MXD3 MXD4 MXI1 MYB MYBL1 MYBL2 MYC MYCL MYCN MYF5 MYF6 MYNN MYOD1 MYOG MYPOP MYRF MYRFL MYSM1 MYT1 MYT1L MZF1 NACC2 NAIF1 NANOG NANOGNB NANOGP8 NCOA1 NCOA2 NCOA3 NEUROD1 NEUROD2 NEUROD4 NEUROD6 NEUROG1 NEUROG2 NEUROG3 NFAT5 NFATC1 NFATC2 NFATC3 NFATC4 NFE2 NFE2L1 NFE2L2 NFE2L3 NFIA NFIB NFIC NFIL3 NFIX NFKB1 NFKB2 NFX1 NFXL1 NFYA NFYB NFYC NHLH1 NHLH2 NKRF NKX1-1 NKX1-2 NKX2-1 NKX2-2 NKX2-3 NKX2-4

Column: ADVS-12-e04200-s005.xlsx-Table_S8-Unnamed_3
Genes (204): NKX2-5 NKX2-6 NKX2-8 NKX3-1 NKX3-2 NKX6-1 NKX6-2 NKX6-3 NME2 NOBOX NOTO NPAS1 NPAS2 NPAS3 NPAS4 NR0B1 NR1D1 NR1D2 NR1H2 NR1H3 NR1H4 NR1I2 NR1I3 NR2C1 NR2C2 NR2E1 NR2E3 NR2F1 NR2F2 NR2F6 NR3C1 NR3C2 NR4A1 NR4A2 NR4A3 NR5A1 NR5A2 NR6A1 NRF1 NRL OLIG1 OLIG2 OLIG3 ONECUT1 ONECUT2 ONECUT3 OSR1 OSR2 OTP OTX1 OTX2 OVOL1 OVOL2 OVOL3 PA2G4 PATZ1 PAX1 PAX2 PAX3 PAX4 PAX5 PAX6 PAX7 PAX8 PAX9 PBX1 PBX2 PBX3 PBX4 PCGF2 PCGF6 PDX1 PEG3 PGR PHF1 PHF20 PHF21A PHOX2A PHOX2B PIN1 PITX1 PITX2 PITX3 PKNOX1 PKNOX2 PLAG1 PLAGL1 PLAGL2 PLSCR1 POGK POU1F1 POU2AF1 POU2F1 POU2F2 POU2F3 POU3F1 POU3F2 POU3F3 POU3F4 POU4F1 POU4F2 POU4F3 POU5F1 POU5F1B POU5F2 POU6F1 POU6F2 PPARA PPARD PPARG PRDM1 PRDM10 PRDM12 PRDM13 PRDM14 PRDM15 PRDM16 PRDM2 PRDM4 PRDM5 PRDM6 PRDM8 PRDM9 PREB PRMT3 PROP1 PROX1 PROX2 PRR12 PRRX1 PRRX2 PTF1A PURA PURB PURG RAG1 RARA RARB RARG RAX RAX2 RBAK RBCK1 RBPJ RBPJL RBSN REL RELA RELB REPIN1 REST REXO4 RFX1 RFX2 RFX3 RFX4 RFX5 RFX6 RFX7 RFX8 RHOXF1 RHOXF2 RHOXF2B RLF RORA RORB RORC RREB1 RUNX1 RUNX2 RUNX3 RXRA RXRB RXRG SAFB SAFB2 SALL1 SALL2 SALL3 SALL4 SATB1 SATB2 SCMH1 SCML4 SCRT1 SCRT2 SCX SEBOX SETBP1 SETDB1 SETDB2 SGSM2 SHOX SHOX2 SIM1 SIM2 SIX1 SIX2 SIX3 SIX4 SIX5 SIX6 SKI SKIL

Column: ADVS-12-e04200-s005.xlsx-Table_S8-Unnamed_4
Genes (205): SCAND3 SKOR1 SKOR2 SLC2A4RG SMAD1 SMAD3 SMAD4 SMAD5 SMAD9 SMYD3 SNAI1 SNAI2 SNAI3 SNAPC2 SNAPC4 SNAPC5 SOHLH1 SOHLH2 SON SOX1 SOX10 SOX11 SOX12 SOX13 SOX14 SOX15 SOX17 SOX18 SOX2 SOX21 SOX3 SOX30 SOX4 SOX5 SOX6 SOX7 SOX8 SOX9 SP1 SP100 SP110 SP140 SP140L SP2 SP3 SP4 SP5 SP6 SP7 SP8 SP9 SPDEF SPEN SPI1 SPIB SPIC SPZ1 SRCAP SREBF1 SREBF2 SRF SRY ST18 STAT1 STAT2 STAT3 STAT4 STAT5A STAT5B STAT6 TAL1 TAL2 TBP TBPL1 TBPL2 TBR1 TBX1 TBX10 TBX15 TBX18 TBX19 TBX2 TBX20 TBX21 TBX22 TBX3 TBX4 TBX5 TBX6 TBXT TCF12 TCF15 TCF20 TCF21 TCF23 TCF24 TCF3 TCF4 TCF7 TCF7L1 TCF7L2 TCFL5 TEAD1 TEAD2 TEAD3 TEAD4 TEF TERB1 TERF1 TERF2 TET1 TET2 TET3 TFAP2A TFAP2B TFAP2C TFAP2D TFAP2E TFAP4 TFCP2 TFCP2L1 TFDP1 TFDP2 TFDP3 TFE3 TFEB TFEC TGIF1 TGIF2 TGIF2LX TGIF2LY THAP1 THAP10 THAP11 THAP12 THAP2 THAP3 THAP4 THAP5 THAP6 THAP7 THAP8 THAP9 THRA THRB TIGD1 TIGD2 TIGD3 TIGD4 TIGD5 TIGD6 TIGD7 TLX1 TLX2 TLX3 TMF1 TOPORS TP53 TP63 TP73 TPRX1 TRAFD1 TRERF1 TRPS1 TSC22D1 TSHZ1 TSHZ2 TSHZ3 TTF1 TWIST1 TWIST2 UBP1 UNCX USF1 USF2 USF3 VAX1 VAX2 VDR VENTX VEZF1 VSX1 VSX2 WIZ WT1 XBP1 XPA YBX1 YBX2 YBX3 YY1 YY2 ZBED1 ZBED2 ZBED3 ZBED4 ZBED5 ZBED6 ZBTB1 ZBTB10 ZBTB11 ZBTB12 ZBTB14 ZBTB16 ZBTB17

Column: ADVS-12-e04200-s005.xlsx-Table_S8-Unnamed_5
Genes (204): ZBTB18 ZBTB2 ZBTB20 ZBTB21 ZBTB22 ZBTB24 ZBTB25 ZBTB26 ZBTB3 ZBTB32 ZBTB33 ZBTB34 ZBTB35 ZBTB37 ZBTB38 ZBTB39 ZBTB4 ZBTB40 ZBTB41 ZBTB42 ZBTB43 ZBTB44 ZBTB45 ZBTB46 ZBTB47 ZBTB48 ZBTB49 ZBTB5 ZBTB6 ZBTB7A ZBTB7B ZBTB7C ZBTB8A ZBTB8B ZBTB9 ZC3H8 ZEB1 ZEB2 ZFAT ZFHX2 ZFHX3 ZFHX4 ZFP1 ZFP14 ZFP2 ZFP28 ZFP3 ZFP30 ZFP37 ZFP41 ZFP42 ZFP57 ZFP62 ZFP64 ZFP69 ZFP69B ZFP82 ZFP90 ZFP91 ZFP92 ZFPM1 ZFPM2 ZFX ZFY ZGLP1 ZGPAT ZHX1 ZHX2 ZHX3 ZIC1 ZIC2 ZIC3 ZIC4 ZIC5 ZIK1 ZIM2 ZIM3 ZKSCAN1 ZKSCAN2 ZKSCAN3 ZKSCAN4 ZKSCAN5 ZKSCAN7 ZKSCAN8 ZMAT1 ZMAT4 ZNF10 ZNF100 ZNF101 ZNF107 ZNF112 ZNF114 ZNF117 ZNF12 ZNF121 ZNF124 ZNF132 ZNF133 ZNF134 ZNF135 ZNF136 ZNF138 ZNF14 ZNF140 ZNF141 ZNF142 ZNF143 ZNF146 ZNF148 ZNF154 ZNF155 ZNF157 ZNF16 ZNF160 ZNF165 ZNF169 ZNF17 ZNF174 ZNF175 ZNF177 ZNF18 ZNF180 ZNF181 ZNF182 ZNF184 ZNF189 ZNF19 ZNF195 ZNF197 ZNF2 ZNF20 ZNF200 ZNF202 ZNF205 ZNF207 ZNF208 ZNF211 ZNF212 ZNF213 ZNF214 ZNF215 ZNF217 ZNF219 ZNF22 ZNF221 ZNF222 ZNF223 ZNF224 ZNF225 ZNF226 ZNF227 ZNF229 ZNF23 ZNF230 ZNF232 ZNF233 ZNF234 ZNF235 ZNF236 ZNF239 ZNF24 ZNF248 ZNF25 ZNF250 ZNF251 ZNF253 ZNF254 ZNF256 ZNF257 ZNF26 ZNF260 ZNF263 ZNF264 ZNF266 ZNF267 ZNF268 ZNF273 ZNF274 ZNF275 ZNF276 ZNF277 ZNF28 ZNF280A ZNF280B ZNF280C ZNF280D ZNF281 ZNF282 ZNF283 ZNF284 ZNF285 ZNF286A ZNF287 ZNF292 ZNF296 ZNF3 ZNF30 ZNF300 ZNF302 ZNF304 ZNF311 ZNF316 ZNF317 ZNF318

Column: ADVS-12-e04200-s005.xlsx-Table_S8-Unnamed_6
Genes (205): ZNF319 ZNF32 ZNF320 ZNF322 ZNF324 ZNF324B ZNF326 ZNF329 ZNF331 ZNF333 ZNF334 ZNF335 ZNF337 ZNF33A ZNF33B ZNF34 ZNF341 ZNF343 ZNF345 ZNF346 ZNF347 ZNF35 ZNF350 ZNF354A ZNF354B ZNF354C ZNF358 ZNF362 ZNF365 ZNF366 ZNF367 ZNF37A ZNF382 ZNF383 ZNF384 ZNF385A ZNF385B ZNF385C ZNF385D ZNF391 ZNF394 ZNF395 ZNF396 ZNF397 ZNF398 ZNF404 ZNF407 ZNF408 ZNF41 ZNF410 ZNF414 ZNF415 ZNF416 ZNF417 ZNF418 ZNF419 ZNF420 ZNF423 ZNF425 ZNF426 ZNF428 ZNF429 ZNF43 ZNF430 ZNF431 ZNF432 ZNF433 ZNF436 ZNF438 ZNF439 ZNF44 ZNF440 ZNF441 ZNF442 ZNF443 ZNF444 ZNF445 ZNF446 ZNF449 ZNF45 ZNF451 ZNF454 ZNF460 ZNF461 ZNF462 ZNF467 ZNF468 ZNF469 ZNF470 ZNF471 ZNF473 ZNF474 ZNF479 ZNF48 ZNF480 ZNF483 ZNF484 ZNF485 ZNF486 ZNF487 ZNF488 ZNF490 ZNF491 ZNF492 ZNF493 ZNF496 ZNF497 ZNF500 ZNF501 ZNF502 ZNF503 ZNF506 ZNF507 ZNF510 ZNF511 ZNF512 ZNF512B ZNF513 ZNF514 ZNF516 ZNF517 ZNF518A ZNF518B ZNF519 ZNF521 ZNF524 ZNF525 ZNF526 ZNF527 ZNF528 ZNF529 ZNF530 ZNF532 ZNF534 ZNF536 ZNF540 ZNF541 ZNF543 ZNF544 ZNF546 ZNF547 ZNF548 ZNF549 ZNF550 ZNF551 ZNF552 ZNF554 ZNF555 ZNF556 ZNF557 ZNF558 ZNF559 ZNF560 ZNF561 ZNF562 ZNF563 ZNF564 ZNF565 ZNF566 ZNF567 ZNF568 ZNF569 ZNF57 ZNF570 ZNF571 ZNF572 ZNF573 ZNF574 ZNF575 ZNF576 ZNF577 ZNF578 ZNF579 ZNF580 ZNF581 ZNF582 ZNF583 ZNF584 ZNF585A ZNF585B ZNF586 ZNF587 ZNF587B ZNF589 ZNF592 ZNF594 ZNF595 ZNF596 ZNF597 ZNF598 ZNF599 ZNF600 ZNF605 ZNF606 ZNF607 ZNF608 ZNF609 ZNF610 ZNF611 ZNF613 ZNF614 ZNF615 ZNF616 ZNF618 ZNF619

Column: ADVS-12-e04200-s005.xlsx-Table_S8-Unnamed_7
Genes (198): CBLL2 ZNF620 ZNF621 ZNF623 ZNF624 ZNF625 ZNF626 ZNF627 ZNF628 ZNF629 ZNF630 ZNF639 ZNF641 ZNF644 ZNF646 ZNF648 ZNF649 ZNF652 ZNF653 ZNF654 ZNF655 ZNF658 ZNF66 ZNF660 ZNF662 ZNF664 ZNF665 ZNF667 ZNF668 ZNF669 ZNF670 ZNF671 ZNF672 ZNF674 ZNF675 ZNF676 ZNF677 ZNF678 ZNF679 ZNF680 ZNF681 ZNF682 ZNF683 ZNF684 ZNF687 ZNF688 ZNF689 ZNF69 ZNF691 ZNF692 ZNF695 ZNF696 ZNF697 ZNF699 ZNF7 ZNF70 ZNF700 ZNF701 ZNF703 ZNF704 ZNF705A ZNF705B ZNF705D ZNF705G ZNF706 ZNF707 ZNF708 ZNF709 ZNF71 ZNF710 ZNF711 ZNF713 ZNF714 ZNF716 ZNF717 ZNF718 ZNF721 ZNF724 ZNF726 ZNF727 ZNF728 ZNF729 ZNF730 ZNF732 ZNF735 ZNF736 ZNF737 ZNF74 ZNF740 ZNF746 ZNF747 ZNF749 ZNF750 ZNF75A ZNF75D ZNF76 ZNF761 ZNF763 ZNF764 ZNF765 ZNF766 ZNF768 ZNF77 ZNF770 ZNF771 ZNF772 ZNF773 ZNF774 ZNF775 ZNF776 ZNF777 ZNF778 ZNF780A ZNF780B ZNF782 ZNF783 ZNF784 ZNF785 ZNF786 ZNF787 ZNF789 ZNF79 ZNF790 ZNF791 ZNF792 ZNF793 ZNF799 ZNF8 ZNF80 ZNF800 ZNF804A ZNF804B ZNF805 ZNF808 ZNF81 ZNF813 ZNF814 ZNF816 ZNF821 ZNF823 ZNF827 ZNF829 ZNF83 ZNF830 ZNF831 ZNF835 ZNF836 ZNF837 ZNF84 ZNF841 ZNF843 ZNF844 ZNF845 ZNF846 ZNF85 ZNF850 ZNF852 ZNF853 ZNF860 ZNF865 ZNF878 ZNF879 ZNF880 ZNF883 ZNF888 ZNF891 ZNF90 ZNF91 ZNF92 ZNF93 ZNF98 ZNF99 ZSCAN1 ZSCAN10 ZSCAN12 ZSCAN16 ZSCAN18 ZSCAN2 ZSCAN20 ZSCAN21 ZSCAN22 ZSCAN23 ZSCAN25 ZSCAN26 ZSCAN29 ZSCAN30 ZSCAN31 ZSCAN32 ZSCAN4 ZSCAN5A ZSCAN5B ZSCAN5C ZSCAN9 ZUP1 ZXDA ZXDB ZXDC ZZZ3
